Paper: PMC3404983
Gene lists read by software from the paper's tables and supplementary files (Rummagene). Names were converted to human gene symbols, whatever the organism studied; row order is not kept.

Column: 1471-2407-12-218.nxml--Variable
Caption: survival in a multivariate Cox model, when patient age and treatment were excluded (Table **4**)  Multivariate Cox regression survival analysis for glioblastoma patientsHRMGMTGATA6CD81CASP8DR4
Genes (5): CASP8 CD81 GATA6 HR MGMT
